Paper: PMC6570467
Source: Rummagene, which extracts columns of genes from supplementary tables. Genes are given as human symbols even where the study used another organism, and not in the table's order.

Column: oncotarget-10-3894-s014.xlsx-Sheet1-Association_of_top_50_metabolic_gene_expression_with_breast_cancer_patient_survival_in_the_http_kmplot_com_database
Caption: RFS and 11 genes negatively associated with RFS in a meta-cohort of 1,809 patients (**Supplementary Table 15**)
Genes (50): PLCH1, CSAD, GSTA1, PLAAT3, NME5, FBP1, COX4I1, ITPK1, ENO1, UGP2, ENPP1, PDE7A, MTAP, GAMT, ADCY6, EXT1, RAB6B, GLUD1, AK4, CA12, BLVRA, PPIP5K2, DMAC2L, ABAT, FAHD1, MAN2B2, B4GALT5, NUDT12, COX6A1, NT5DC2, COX6C, LIPG, SEPHS1, FAR1, ASAH1, GLS, PIGH, LCMT2, SORD, SPR, CDS2, LPIN1, AHCYL1, ME1, SOD2, HACD3, AGO2, IDS, PDXK, PDSS1

Column: oncotarget-10-3894-s008.xlsx-Supplementary_Table_8-Unnamed_2
Caption: molecular markers, yielding a joint list of 542 genes, 104 proteins and 56 metabolites **Supplementary Table 8**
Genes (539): SRR, PPOX, FUT8, PSAT1, PTGR1, SRD5A3, PPIL6, COASY, ME2, UGCG, GDPD2, ABAT, ENPP1, MPO, DPYS, CYP4V2, ABCB1, GUCY1A1, GALK2, HOGA1, DGUOK, MAN2B1, AK4, MGLL, SURF1, FMO3, THTPA, SESN1, RPIA, CHDH, MGST2, PFKP, ANXA3, HPD, LPCAT2, COX5A, HSD17B2, PFKFB1, GALNT7, ALDH1L2, NOS3, COMT, ACSL4, MGST1, PTGIS, MTHFS, ODC1, UGDH, NDUFA3, APLF, GAD1, B3GALT4, KL, GPT2, ACSM1, UCK2, HDDC3, PLCB4, SRM, TUT4, ASNS, THEM4, GALNT18, B3GNT4, RBKS, GSTM4, FTMT, HAGH, ACOX2, TYMP, GALNT11, GDE1, PLA2G7, HENMT1, ATIC, PISD, TTL, PIGQ, CHST11, GALNT13, CA6, CYB5R2, RHOF, ACAA1, PDE11A, ACSM2B, GPAT3, PIK3C2G, ALDH1A1, LYPLA2, CASD1, PAPSS1, ACSBG2, GALK1, COQ5, HNMT, PARP3, LFNG, PUS7, PDE8B, INPP4B, GLYAT, NDUFA9, ABHD2, DEGS2, HK3, GPX4, CYP24A1, DHCR7, ECI2, PDE1A, FAR1, B3GNT5, PDE5A, ALAS2, FDFT1, DUT, GSTT2, CBR3, CRAT, PARP12, NUDT12, PGAM4, HAAO, ALDH9A1, CHPT1, PLPPR2, PFKL, HGD, G6PC3, PPCS, PKLR, ACER1, COX7A1, CMPK1, SPRYD3, GYS1, QDPR, GALNT16, HACD1, PIR, BDH2, SMOX, HPX, RAB22A, NOS2, FAR2, NT5M, GPD1L, FMO5, FUOM, ASAH1, PLA2G4C, NUDT3, NADK2, ADH1A, COQ3, LRTOMT, GAA, CMAS, GLCE, PCCA, TDO2, ASAH2, IDH3A, PDXK, COX6C, PUS1, NME6, DERA, PTGR3, UGT8, GSTM1, PHGDH, CA14, BPNT2, MOCOS, SPHK1, HDC, ST8SIA1, MTHFR, HEXB, BBOX1, GPX7, ACMSD, ACHE, ADH1B, CYP2C19, CNOT6L, SCCPDH, TH, CA4, CYP4A22, DNM2, HAGHL, CELF6, TYMS, SHMT2, GLUL, CYP4F3, PNPLA4, GSTA5, PTGS2, GOT2, MAOA, INPP5K, GGPS1, SUOX, AWAT2, CA12, ALDH3A1, PANK3, FECH, ASMT, PDE2A, PPIP5K1, GNMT, AMD1, PLCB3, ADSL, FAHD1, AMACR, RIDA, AK2, MGAM, DCXR, SCLY, BTD, PDE9A, HSD17B4, PTDSS1, NOCT, HACD2, VKORC1L1, MCUR1, IMPA2, IDI1, MAN1C1, IDH1, GALC, ENTPD3, SRD5A2, ALOXE3, ENO1, CYP27B1, NUDT2, MAN1B1, AK8, HPSE, ADCY5, ELOVL7, GCNT2, PNPLA7, CITED1, GSTA3, LIPE, ARG1, ELOVL4, CROT, MAN2B2, CBS, SULT1E1, CA9, PLCG2, IP6K1, ADI1, TPH2, GLYATL1, PHYKPL, B4GAT1, HSD17B8, EXTL1, SOD3, GALNT12, ADSS1, NANP, PNP, GALNT3, CA13, PLD6, PARP11, SULT1A1, PDE7A, FLAD1, PLA2G4A, ME3, NDUFA10, CH25H, KYNU, GNPDA1, NUDT5, GALNT10, MPST, KITLG, GSTO2, LPCAT1, B4GALT5, MTAP, SORD, ACOT4, PRDX4, HSD3B7, DDO, NDUFS6, PLPP2, ARSD, GLS2, B4GALNT3, LPO, FAAH, CRYL1, PMVK, NAXE, FUCA1, IDUA, HACD3, TM7SF2, SPR, PDE1C, ALDH1B1, PRDX3, HSD17B12, SOD2, GLUD1, DGKD, SEPHS1, DGLUCY, TPI1, DUS2, ELOVL5, GALNT4, BCAT2, AKR1B15, AADAC, AKR1E2, PGM1, PTGES2, ACP7, GALNT15, CYP4A11, IDH2, MVD, ITPK1, CYP2E1, PXYLP1, ENOSF1, PYGL, LCLAT1, SPACA5B, RRM2, AMY1B, NMT2, GALNT6, PPIP5K2, ACY1, ST6GALNAC2, PGD, MCCC2, PARP2, NME3, ASS1, PAFAH2, ACSL1, GSTA2, PIGL, ENTPD5, PLCE1, GGCT, PSPH, ADCY3, AK5, G6PD, UGT2B11, CHST3, ACOT12, CANT1, LCT, NME1, GSTA1, PUS10, SRD5A1, C1QTNF3, CSAD, PIGA, ALDOA, FADS2, ACAA2, PCBD1, LHFPL6, PLPP5, AHCYL1, CKM, AS3MT, PPIB, SULT1A2, DDC, AGO2, ACSL6, GALNT14, MTHFD2, FBP1, ETNK2, PAPSS2, MTHFD1L, PIGP, CAD, IDS, DIO1, PPCDC, HPGDS, PANK1, PCYT1A, CDS2, AADAT, ACY3, NAT8, TKTL2, TKT, ADCY9, MTPAP, G6PC2, GSTM2, ADCY1, ASPA, ACSM5, GPHN, PIP4P1, PLA2G4E, EPHX2, LDHB, PLD1, GPI, FTCD, CEL, GAMT, MANBA, UGP2, CERK, IDO1, UGT2B15, IMPDH2, NUDT15, CA7, FUT3, GALT, PTGR2, OXCT1, MCCC1, LPIN1, AOX1, RAB6B, DMAC2L, ENTPD8, AK7, LTC4S, DCTD, NUDT18, PLA2G10, MOGAT1, CP, PLAAT3, AKR7A2, NT5DC2, GMPR2, FPGT, FAAH2, MIF, PLCD4, ABCC4, GSTM3, LIPG, QSOX1, PNPLA3, DDT, IL4I1, BLVRA, PUS3, ALG2, GATM, PAM, GLYATL2, SMPD3, ACSS1, RDH10, PDSS1, IP6K2, PDE6B, GMDS, DHDH, INMT, NME5, GSTM5, AMDHD1, ME1, PIGH, TK1, HYI, ACER2, ADCY6, DGKQ, SLC27A2, ELOVL2, SDSL, DHRS11, BRD4, ALPG, XDH, DNM1L, ACAT2, PLCH1, UPP1, CPT1A, NAT1, HMBS, NMNAT3, PLCH2, ALDH2, TERT, ABHD10, FAH, PDF, UGT3A1, CD38, PLA2G4F, LDHD, CYP4F11, PCYT2, PGK1, PDE4A, GAL3ST1, HMGCL, LCMT2, ALDH3A2, PCBD2, INPP5J, PLD4, SULT2B1, GSTP1, MRI1

Column: oncotarget-10-3894-s005.xlsx-Supplementary_Table_5-Unnamed_12
Caption: either ERpos or ERneg groups and were kept in the dataset for statistics analysis (**Supplementary Table 5**)
Genes (1199): USP5, RPL9, SRP14, ILF3, APRT, NONO, CRIP2, PLOD3, PYGB, DHRS2, TOR1AIP1, ACTN1, TXNRD1, NOP56, RUVBL2, RPL23A, TNXB, SEC24C, CBR1, NDUFA10, B2M, TGFBI, PDHB, PRDX3, IMPDH2, EIF4A3, IDH2, CALML5, RBMX, ANXA11, COL4A4, CSE1L, LRPPRC, SERPINA3, PHGDH, GANAB, AGT, RBP1, TARDBP, CLIC1, MX1, NOP58, NPLOC4, TGM2, LMNB1, PPP1R12A, TPSAB1, ANP32B, DDX17, GLUL, CPNE3, CA1, CAND1, HSPA9, AP2M1, CS, COL11A2, NARS1, RPL7A, ACSL3, XRN2, EHD4, LMAN1, YWHAE, PIP4K2C, ARL6IP5, GART, HACD3, HBB, CRYZ, LGALS3, FAM3C, ACOX3, ATP5PD, MACROH2A1, PPT1, HSPB1, ACO2, CTSD, CAP1, MTHFD1, NDUFS1, DARS1, CCAR2, COL11A1, LAP3, PDIA3, CLEC3A, LYPLA1, SERPINC1, RPL8, COL4A2, MYH10, SCAMP3, PRKAR2A, LTA4H, A2M, UAP1, C1QBP, PFKP, FBP1, MDH1, SH3BGRL, RPSA, AHNAK2, ANXA1, FGA, DDX21, NSF, CTSB, EIF4G1, HSPA8, ALYREF, NAPA, TRA2A, COTL1, MAP1S, SERPINF1, ERBB2, MAOB, ZYX, STRAP, DLST, GFUS, ATP5F1C, RPL17, SOD1, EEF2, AKR7A3, AK1, ALB, RPS7, TMT1A, G6PD, SLC4A1, DYNC1H1, CES1, DCXR, COL1A1, RPL38, SORD, HNRNPU, PSMA3, MYO6, TRIM28, KCTD12, EEF1D, PCNA, EIF4A1, PEPD, MPST, ARF3, COL5A2, SFPQ, EIF2S3, TAP1, GSR, PSMB4, RPL13A, GSTO1, RPS2, COL6A1, CMPK1, GAA, TMED2, RPL10, CLTCL1, KRT14, UQCRC1, PPP2CB, ACTR1A, TRMT112, TTN, HSPA1A, MT-CO2, DNM2, SEC23B, SLC3A2, NHERF1, DHX9, EEF1A2, SCFD1, CCT7, IPO5, RPLP1, RNPS1, SUN2, MAPT, CANX, S100A6, FLII, COL18A1, PKM, LAMA5, CDK5RAP3, TMED9, COPZ1, UBE2N, GSTT1, APOA1, DNAJA2, NUCB1, YWHAH, COL14A1, FMOD, ANPEP, PCYOX1, CAPN2, RPL27A, IVD, ACTN4, PLPBP, G3BP2, CAMK2D, IFI16, NAP1L4, FN1, SLC25A3, ITGB2, CKMT1A, CCT2, ITIH1, ME1, PDLIM1, CDC37, ETF1, BROX, H3-4, ERH, TKFC, ITIH4, ALDH4A1, DDX6, PLIN3, GNAI3, LCP1, RPL14, CHDH, KRT2, PRKACB, RPL19, CTNNB1, RPL4, COL23A1, PSMB1, FBLN1, ELN, CA2, HDGF, UGGT1, S100A9, FASN, INTS3, PDIA4, PYCR1, APOE, PSMD12, HMGB1, CAT, PSMB2, DDX39A, YWHAB, HNRNPA3, FTH1, RPS3A, OAT, COL22A1, EVL, KRT18, AP2A1, CDV3, EFTUD2, PSMA6, HSPD1, PPIA, SRRT, CTSZ, DPYSL2, CPNE1, HPX, PRPF19, ASPN, OGN, IARS2, GALE, FGG, H1-5, PEBP1, ISOC1, PRXL2A, SEC23A, SUB1, DPY30, ATP5MF, ACTG1, ARHGAP1, XRCC5, TAGLN, AOC3, FAM120A, CCT8, GGCT, SYNCRIP, LRP1, ZC3HAV1, CRYAB, EIF2AK2, FIS1, KRT17, RPA1, PYCR2, PGRMC2, SSRP1, RBM14, HNRNPAB, NUCLEOLIN, RAB10, EPHX1, ISG15, AHNAK, HSPE1, DDX1, RPL12, GNAI2, ACADM, MGP, PMVK, LAMB2, FERMT3, HNRNPR, OGDH, TUBB, NAMPT, RAB3D, PSMB3, H2AC18, HUWE1, GTF2I, SCCPDH, SSR4, CSTB, HBG1, RPS14, VTN, CD74, GFPT1, TKT, RUVBL1, H1-2, RPS27A, COL21A1, VARS1, SOD2, SLC25A13, LRBA, EIF2S1, PSMC3, A1BG, APEX1, MIF, ATIC, LRRC47, ELAVL1, TUBA1A, RBM3, ATP1A1, TMOD3, CILP, TTLL12, ARHGDIB, APOA2, SEPTIN7, PSMB10, HBD, RTN4, EIF5A, PA2G4, PCK2, ABCD3, CLIC6, TALDO1, RPLP2, HNRNPA1, MAT2A, ALDH6A1, EIF3L, RPS23, DNM1L, KRT5, MGST3, GNAS, DNAJA1, GLUD1, HNRNPUL1, FABP4, HSP90AB1, PGRMC1, GSTP1, CPSF6, PRDX6, PLS3, STAT1, SNRPE, AEBP1, MVP, NAXE, RTCB, DDAH1, UQCRC2, GRB7, VPS26A, PCMT1, UGDH, ESD, MAP4, LDHA, ALDH18A1, CORO1B, PRKDC, HLA-C, MATR3, KRT9, KARS1, FGB, IDH1, AHSG, COL6A2, SERPINB1, SF1, SSH3, STOML2, PSME2, NAT1, CTNND1, TF, FKBP4, CYRIB, SQOR, VBP1, RPS9, ANXA4, NAPRT, COL4A1, NAP1L1, ACADVL, DSP, H2AZ2, YWHAZ, S100A1, H2BC3, COL9A2, EEF1B2, WDR1, LARS1, COL12A1, AGL, CDH1, SDHB, SON, ALDH9A1, DLD, YWHAQ, PAICS, COL1A2, MYL6, HK1, RPL22, ALDH2, HIBADH, AARS1, MOGS, ARPC1B, VWA1, UBA1, HNRNPA2B1, ATP6V1A, H4C1, NDUFS3, HSPH1, ARPC3, F13A1, EIF3D, THRAP3, GPX3, GDI2, PSPC1, ALDH7A1, PXDN, PARK7, PRDX5, HTRA1, APEH, NUCKS1, MYL12B, GSTK1, PPP1R13L, LGALS3BP, RIGI, RPL15, HP1BP3, MYO1E, ILF2, CAPN1, LMAN2, STIP1, TPI1, CYCS, ALDH1A1, FLNB, PHB2, AP2B1, RPS3, CALD1, HNRNPC, DECR1, RPS6, TTR, RPL27, RPS26, TUBB4B, GYG1, HNRNPD, ACAT1, FTL, PALLD, ASPH, ARF4, TPR, HID1, HNRNPM, U2AF2, COPA, TLN1, SSBP1, PAFAH1B3, HDAC1, TAGLN2, ARPC4, RPS20, RPL3, SF3B3, ACAA1, BLVRA, PTGR1, COL9A1, ADH1B, RAB7A, RPS16, RAB1B, VAT1, DDAH2, GCN1, SERPINH1, COL8A1, RPS25, PABPC1, HP, RPS15, CFL1, GLYR1, SMARCC2, CD44, OAS3, APOB, PDLIM5, LPP, SRSF6, AGR3, LTF, GATD3, PRELP, SRPRB, RPS17, COL2A1, STARD10, DHX15, RBM39, TPP1, TWF2, CALM1, TPD52, RALY, ATP5F1A, MMP2, SPTBN1, SNRPD1, AK2, GRHPR, S100A4, HNRNPL, FBL, NFKB1, CSRP2, RAB14, KIF5B, OLA1, TUBA4A, FKBP2, RPL21, HNRNPF, DPP3, USP14, PIP, SGPL1, TUFM, ARCN1, S100P, PUF60, SERPINB6, PAXX, HEXB, S100A8, RACK1, CAPG, PLEC, RAD23B, CORO1A, PSMA2, ATP5PO, HSD17B10, POR, VDAC2, CRABP2, ACO1, ITGB1, FAM184B, AKR1B1, FOXF1, PGD, RPS18, C3, BLMH, HNRNPUL2, PRKCSH, PICALM, APCS, CLTC, PTMA, PARP1, PPP2R2A, TMEM205, SRSF7, EEF1A1, PYCARD, PSMA1, PTBP1, TRAP1, PHB1, FHIP1B, CUL4B, GSS, GOT2, PGM1, COL19A1, BANF1, TPM3, DDB1, DCPH1, RTRAF, CP, DBN1, STK26, UBE2L3, MFGE8, TNN, PCBP2, ALDH1B1, MFAP4, UGP2, KRT15, SELENBP1, RAB27B, CNN1, RAB2A, MCCC2, ACLY, AIMP2, RPL24, SEPTIN11, HEBP1, EIF3F, IPO7, HEBP2, SNX1, PNP, MACF1, COPB2, CHD4, IMMT, SNX5, AHCY, FLNC, S100A11, PGAM1, MSN, ACTA1, NME2, LMNA, NIPSNAP2, ANXA3, CDC5L, NUP210, LNPEP, RAP1B, RPS15A, DCN, CALU, TPD52L2, PRPS2, OXCT1, HADHB, DPP7, KPNB1, PFN1, CKAP4, USO1, CAPRIN1, PLG, TFRC, EMILIN1, H1-10, F2, HSD17B4, GSTM3, LRRC59, CORO7, SRSF1, VIM, TMPO, ILK, LGALS1, NID1, CLU, LDHB, PDCD6, RPN2, BLVRB, PRDX2, VDAC1, CD14, TM9SF2, PADI2, DERL1, SERPINA1, SRSF2, TLN2, SRSF10, TPM4, AP2A2, RNPEP, PRRC1, SURF4, CIRBP, SLC25A5, SNRPG, SRI, NPEPPS, HINT1, PPP1R7, PDCD6IP, CAPZB, RO60, HNRNPDL, BCAT2, HNRNPH3, HSP90AA1, CFH, P4HA1, PTPN6, RNF213, FKBP10, GAPDH, COX5B, TPM1, AIFM1, RPL11, SEC31A, BCAM, PDXK, EEF1G, PDIA6, NDRG1, DSTN, FLNA, ARHGDIA, DDX3X, CAVIN1, BGN, DBI, HSP90B1, RPL18, ANXA5, RPS4X, GUSB, PGK1, KRT19, RBBP4, LMCD1, RPL13, DCTN2, YBX1, TOM1, GLOD4, CBX3, HDLBP, POSTN, ACAD9, ADAR, ATP2A2, PSMD5, RCN3, GSTM1, KRT16, IPO9, PCBP1, OTUB1, H3-3A, DLAT, PDLIM3, KRT77, LONP1, UBQLN1, HNRNPK, LUM, FAH, ARSA, RAN, TXNDC5, NNT, CAPNS1, ANXA6, RPS24, ENO1, LYPLA2, ETFA, PSMC4, GALNT7, DPYSL3, FBLN5, ATL3, ESYT1, H2AC21, ECH1, CALR, ATP6V1B2, MYADM, ARPC2, GORASP2, SLC25A1, EML2, IQGAP1, CDC42, SRP68, ACTBL2, NT5C2, SERBP1, MXRA5, GLRX, CCT6A, PSMD6, KRT7, PPIB, XRCC6, HADHA, OSBP, GRWD1, PDCD4, XPO1, CYB5A, CCT4, CRIP1, ACOT2, STAT3, NIT2, C1QB, CKB, ADPRS, P4HB, GOT1, PEF1, APMAP, YWHAG, VCAN, IQGAP2, COL5A1, MYH9, STOM, CTNNA1, GPD2, PFDN6, PKP3, RPL6, SDHA, PSME1, CSRP1, ATP5F1B, DCLK1, PLOD1, FBLN2, CYB5R1, GNB1, MYOF, TPT1, LUC7L3, ECI1, RBM42, VCP, ALDH16A1, SLC25A24, LASP1, GLO1, SH3BGRL3, CNOT12, ZNF653, COL7A1, PRDX4, COL10A1, COL24A1, CNN2, CMBL, PTGES3, CAPZA1, PPA1, EZR, SAMHD1, CYFIP1, PSMD13, PGLS, HSPG2, ACTR2, SPR, ERP29, COMP, PEA15, MACROH2A2, ADD1, PSMD1, RCN1, VCL, NIBAN1, AMBP, RECQL, ANP32E, JUP, PSMC6, GALNT2, PPP1CB, ATP5PB, ANXA7, NUMA1, TMEM43, H2BC5, AK3, EIF3A, HLA-B, ACACA, CNPY2, SSB, HNRNPH1, AZGP1, SKP1, MYH11, CYP2S1, PPP2R1A, CYB5R3, AGA, SEPTIN9, PML, H2AJ, EIF3B, ITGAV, DCTPP1, RAB11A, PCOLCE, PDLIM7, EIF1, RPN1, COPG1, DBNL, KNG1, NME1, DCTN1, ERLIN2, PSMD2, MAPRE1, DNAJB11, MYO1C, MCM7, GPI, PDHA1, PSMA7, RPL7, RPS12, ASAH1, SLC25A11, PLXNB3, AKR7A2, PFKL, SRRM2, HLA-A, AP1B1, COL6A3, LMNB2, SUCLG2, CARMIL3, KRT1, THBS1, SEC22B, EPPK1, MDH2, RRBP1, NNMT, RPS13, KRT8, ASS1, ORM2, RNH1, DYNC1I2, RCC1, EHD2, BAX, ANP32A, PREP, RPS8, AGR2, ECHS1, NACA, ACP1, PRPF8, TUBAL3, SND1, APOA4, EIF4H, WARS1, TNPO1, C9, TNC, TIMP3, NPM1, FBN1, H1-0, PRDX1, NID2, EIF3C, FSCN1, SRPX, PABPN1, ACOX1, LAMA4, DAZAP1, ABAT, HNRNPA0, RPRD1B, ITIH2, ACADSB, NANS, CCT3, IDH3A, API5, RARS1, CPA3, SF3B1, SEC61A1, HSPA4, ABHD11, COL3A1, GNA11, CEACAM6, TMEM33, TUBB3, DDOST, CFB, TCP1, COL4A3, PRMT1, KTN1, VAPA, PSMA5, COL5A3, CTSG, LSP1, TSN, HNRNPH2, HSPA5, MARCKS, CORO1C, HYOU1, NAGK, SERPING1, ORM1, HRG, RPL10A, STT3A, WASHC5, NAT2, MAGED2, NQO1, TUBB2A, S100A7, CAD, PDXDC1, MSI2, LRP2, RPS19, PSMC1, TYMP, DDT, ACAT2, HADH, H1-4, MYO1B, NOTCH3, UFL1, KRT10, PAFAH1B2, HSPA2, COPE, THBS2, RPLP0, DKC1, CNDP2, PTPN1, SET, AKR1A1, ABHD14B, GDI1, ST13, SRSF3, MYH14, ALDOA, GALK1, RSL1D1, ERAP1, TMED10, RAB5C, TARS1, PPA2, GSN, FERMT2, ANXA2, GC, HBA1, KHSRP, ENO3, QSOX1, COX5A, FUBP1, NIPSNAP1, TXN, TMEM109, SLC12A2, RPL31, TRA2B, COL4A6, ME2, RPS10, EFHD1, G3BP1, CUTA, COPB1, DDX5, CTTN, SHMT2, DNPH1, C4B, ERGIC1, FKBP1A, KCNMA1, CAPS, EPRS1, ACTR3, CPB1, ENO2, KPNA4, KRT6B, LAMC1, CNN3, VPS35, ACTC1, CAPZA2, SNRNP200, COL27A1, STX7, TBC1D9B, RPL23, SEC14L2, MTAP, SPTAN1, COL4A5, CCT5, QDPR, TUBB6, FH, ARF6, ALDOC, H6PD, FUS, MAP2K4, SHOX2

Column: oncotarget-10-3894-s007.xlsx-Supplementary_Table_7-Unnamed_3
Caption: genes as substrates, yielding a total of 1549 human genes coding for metabolic enzymes (**Supplementary Table 7**)
Genes (1544): MTM1, IDI2, AK7, KDSR, ACER3, SMPD4, ASAH2, ADSL, UGT1A6, NKIRAS2, RPIA, PYGL, CNOT8, GOT1, MANBA, AMY1A, PPIG, GOT2, ACHE, CYP4A22, VPS29, PIP5K1A, DIO3, PIP4K2B, LTC4S, PNPLA3, GMPS, NDUFS1, KYNU, AASS, QDPR, GLB1L, SCLY, ARSB, PI4K2A, LYG2, ENPP6, NIT2, ACSL6, PANK2, PDE1A, MAN2C1, UGP2, ENOSF1, SLC27A5, GANAB, BCO2, AGMAT, ACSM2B, PIP5K1B, CAD, RAB27B, ACAA2, ENGASE, ALDH7A1, PLB1, PLA2G10, NGLY1, UGT1A3, PRDX1, AK9, APTX, PLA2G4C, PFKP, GCH1, PLA2G2C, GSTT2, GALM, PUS7, AK1, ELOVL1, SPAM1, ALDH1A3, TXNRD1, PFKFB2, PCK1, OXCT1, PFKFB3, PPCDC, INPP5E, FXN, ACP7, PCBD1, MTR, UGT3A1, SAT2, ALDH1L1, ACP4, DCK, MPI, SUCLG1, NAT1, ME3, GGCT, TET1, PLPP5, B3GALT1, NAGA, AMY2A, EPHX3, COX7B2, ADH4, ALAS1, GAA, NOS2, BRD4, PDE4C, TXNRD2, AMDHD1, ADCY6, DUOX2, IDI1, FAH, COX5B, ST6GALNAC3, ADPRM, ST6GAL1, BTD, PUS1, ARSA, SMPD1, ADH1A, GALNT11, ACOX3, UGT2B10, PARP4, CNOT7, ITPKC, TM7SF2, NAT8, NDUFB5, SESN2, LYZL1, PLA2G5, HSD17B3, UGCG, PDE6D, CHIT1, SRM, POLR1H, PLA2G4B, OAS3, XYLB, MTHFS, IDH1, FBP1, PCYT2, CYP8B1, ABHD10, PDE12, PPIL6, PLCB2, MGLL, HKDC1, P4HB, ACOT8, MGST3, AK5, UROC1, PXYLP1, GPAT3, THEM5, SHPK, PDF, GALNT6, HMGCS2, TUT7, PIGH, DOLPP1, DGKQ, PC, ACSM1, PNPLA8, FAHD1, GYG2, ST8SIA1, NOCT, CRPPA, DDAH1, NEU2, EIF6, GXYLT1, INPP5A, PGM2, LIPF, CHID1, MGST1, GPLD1, ACSBG1, NDUFA8, ODR4, CES5A, COX4I1, SRR, VKORC1, GALNT18, NUDT14, ACY3, ELOVL4, UCK1, HIBADH, PPIAL4F, CDS1, MTHFD2, UXS1, AKR1D1, ATP5ME, GUK1, FUOM, ARSL, IDO1, NDUFB10, PXDNL, ATOX1, MTAP, NT5DC2, HPX, NUDT15, ASNS, NNT, ABAT, DGKZ, DIMT1, HADHA, LCT, PAPOLG, TGDS, INMT, HSD11B2, CGAS, GSS, GALNT16, SPO11, CERK, PIK3C2A, ADA, UGT1A9, CYP4F3, FUCA1, PNKP, ALDOC, PISD, CHKA, DDO, AANAT, RPEL1, COX6A2, ASMT, SDHB, SCD, CHCHD2, ACOT7, L2HGDH, GALNT2, PLCB3, CKM, A3GALT2, DGKI, AGPS, BLVRA, ITPK1, CDIPT, NADK, HPD, DNM3, FBP2, CYP4V2, MIOX, GSTP1, TBC1D15, CDO1, UROD, DSE, IL4I1, ALOXE3, PPWD1, RAB22A, PPIE, HMGCLL1, OAS1, HYAL3, ALPL, PLA2G2E, SULT1A2, NACA, GBE1, ST6GALNAC2, PARP3, NT5C1A, PPIAL4C, ACSBG2, PARP9, PLD6, HSD17B2, HSD17B7, ABCB4, ARSD, TNKS, METTL1, SRP9, UQCRQ, COX7A2, PPIL2, ACSS2, NDUFS8, GSTZ1, B3GNT5, HSD17B12, EXT2, AKR1B15, NFS1, PGAM1, ACOT1, GPX5, GALNT10, RAN, FMO2, AGPAT1, ECHDC1, PTGR2, DGKH, HMBS, TSPAN17, SURF1, MSMO1, ENTPD8, LYPLA1, ADCY3, AFMID, GSR, RAB35, MGST2, CHPT1, ADCY8, ST6GALNAC4, TKTL2, PDE6H, LSS, ITPA, NDUFB2, CS, ADH1C, PGK1, PLA2G3, ENTPD5, GATM, AKR1B10, MBOAT2, PARP14, GNE, CA9, VNN1, SGPL1, PLPP4, SEC16A, FADS2, ASPNAT, CHKB, HAL, FTMT, SOD3, TPK1, HAS2, GNPTAB, PDE11A, DNM2, ALG11, SEPHS1, FUT5, NUS1, RRM2B, NT5C3B, COX7A1, ENOPH1, GUCY1A2, CFH, HAGH, NMRK2, APLF, GALNT12, PON1, AKR1C3, GK5, GALNT5, CASD1, KYAT1, SPTLC2, ADA2, CP, CYP27A1, GBA1, DOLK, PGM3, B4GALNT1, B4GALT6, MAT2B, ADH7, IMPDH2, FCSK, AOAH, INPPL1, GBGT1, LPCAT3, AGXT2, PARP1, TET2, CA6, AOX1, CPOX, ACSM4, HSD3B1, CHPF2, MOCOS, PLD2, PYCR3, GAMT, COMT, B4GALT2, ACSM6, UGT1A8, ATP5F1E, CYB5R1, FPGT, PRDX4, PPA2, CLYBL, AWAT2, EGLN2, PGAM2, PGK2, DBH, PDE9A, GSTA4, PTS, MINPP1, ALDH1A1, GALK2, BPNT1, PAPOLB, CDA, KLC1, TET3, IDNK, PDE7B, NNMT, ENO4, PCYT1B, LIPC, MSRA, PCCB, HCCS, HAO2, ATIC, AKR1A1, RIDA, PLD3, COX6B1, CHST11, SULT2A1, CA13, ADSS1, HPGDS, KHK, ALOX15, ACOT12, AADAT, PLPP1, ALDH1B1, SLC27A2, A4GALT, PIKFYVE, LYZL2, ESD, PEMT, RDH10, PARP10, SC5D, DECR2, NDUFS3, NDUFA11, AGPAT4, NUDT11, DHDH, ENPP4, COX6C, PDE6C, COQ2, AOC2, GAL3ST1, IDO2, KL, PLA2G7, PAM, MANSC1, UCK2, MAOA, CDH13, BCAT1, PDE8A, CYP2C19, PLPP2, HOGA1, PTDSS1, PYGB, PRXL2B, ADCY4, NT5M, CTH, AGMO, PLPP3, GLB1, GFER, GALNT14, CHIA, PNPLA7, DLST, ME1, THTPA, INPP4A, HGSNAT, FDFT1, MOCS1, NME4, IP6K3, LPIN2, NMNAT3, NDUFS6, NDUFA2, LPCAT2, PDE6A, CYB5R2, HK2, LGALS13, SRD5A3, EPHX1, ALDH2, SHMT2, CYP11B1, CEPT1, ELOVL5, RPE65, NME3, CEL, NQO1, LYPLA2, ALLC, ABHD6, PTDSS2, CRYZ, AS3MT, PLA2G12A, PIGA, DGKG, ALDOB, IP6K1, CROT, PPA1, PARP6, AKR1B1, PIN4, HNMT, TNKS2, ALG1, GSTA5, B4GALT5, COX8A, TPH1, LDHC, PARP16, CHST3, PHGDH, UGDH, UGT1A5, HSD3B2, TKFC, GALNT4, PTGR1, PCYT1A, NMT2, AMD1, MCUR1, GGPS1, QPCT, ARSJ, CARNS1, PDE4A, GLS2, PANK4, LPIN3, ALG5, MSRB3, AGK, SYNJ1, AACS, GPX2, SPRYD3, GDE1, NMNAT2, ALOX5, CYP2E1, SUOX, GDPGP1, CYP4F2, PLA2G2F, TALDO1, ALPI, B3GALT2, ADO, CBS, HMGCL, DCTD, IDH3A, ACMSD, AKR1C1, ACP3, PLCB4, MTHFD1L, CITED1, NADK2, FAR2, GFPT1, CA7, PDXP, GSTA1, FTCD, CBR3, PPIAL4A, BST1, SDSL, PI4KA, AMY1B, HMGCS1, TMLHE, QSOX1, GAPDHS, HACD2, DIO2, SMS, DCXR, FHIT, PNPLA6, CKMT1A, ALDH18A1, PNPLA2, LPCAT1, PLA2G4D, SORD, ATP5PF, CKB, PPIB, DGKD, FH, GMPR2, AGO2, GSTO1, RETSAT, SMOX, CYP4A11, AWAT1, PPIAL4D, GET3, DGKA, GLA, ALDH4A1, SOD1, GCK, SOAT1, INPP5K, ENO3, PLA2G4A, PDSS1, CKMT1B, GMPPA, PARG, SCD5, PIK3CB, RNLS, FPGS, SULT1A1, ACSS1, MLYCD, ACOT4, COASY, NT5C, CERS3, GALT, ACY1, GALNT13, HPGD, GSTT2B, CAMKMT, MAT1A, UGT8, NME5, GALNT8, GPD2, GPX6, PGS1, FAAH, AK6, GPT2, TK2, B4GALT4, ZFAND1, FDPS, UROS, NAGS, NME6, PPIP5K1, CMPK2, BLVRB, LDHB, ALKBH2, UPP2, UQCC2, CFTR, ADCY1, SUCLG2, OCLN, MOGAT1, PDE3B, TIGAR, PKLR, UGT2B7, PLCD3, PON3, MAT2A, MIF, ENTPD3, ALDH9A1, PIK3C3, FUT9, GPAT4, CPT1C, PTGR3, UPP1, CA5A, AMY2B, ACSL5, PI4KB, SRXN1, SOD2, UGT3A2, PRDX6, ALDH6A1, PIGF, NUDT3, NDUFA13, HSD17B8, ACOT6, CHST1, ODC1, TYMP, LCMT2, HSD3B7, AKR1C4, ENPP7, ADCY10, ENTPD1, PCK2, MCEE, GPD1L, IDS, TXNRD3, CRYM, PLCD1, AMACR, ADCY9, ALPP, ATP5F1C, CKMT2, ADPGK, PLA2G12B, CA1, PANK3, GALNTL6, BPGM, DLAT, CA5B, ASAH1, CYP11A1, ASPG, DAO, MMUT, CA12, TSTD1, DHDDS, GBA3, SDS, PYCR2, NDUFB7, PARP8, PTGDS, HSD11B1, MPO, UGT2A1, CA2, MVD, ACYP2, BHMT2, AGPAT2, PFKL, ANXA3, MVK, HAS3, HMGCR, PYCR1, DPM2, SESN1, PAFAH1B3, GUSB, GALE, FDXR, EPHX2, GSTA2, PDSS2, PTGES2, HEXB, XXYLT1, L3HYPDH, RRAGC, B4GAT1, INPP5J, FMO4, DPYD, PLCD4, LPO, CPT2, NUDT4, DGAT2, RDH8, PLD4, ADH1B, PAPOLA, HENMT1, GLUD1, CAT, ALDH3B1, GUCY1A1, HGD, GSTO2, HAGHL, MOGAT3, CA3, RGN, GMPPB, AMPD2, ATP5F1B, ADH6, FLCN, GLO1, MPST, NEU1, SPHK1, AK4, PI4K2B, THEM4, GOT1L1, MMAB, HAS1, IYD, NT5E, ARG2, GLYATL1, LFNG, PNPO, MRI1, PDE6B, G6PC2, CANT1, PTGS2, NDUFA1, GXYLT2, ASS1, GGACT, ALAS2, DHFR, UCKL1, PLD1, NDUFB6, PPIF, MTHFD1, NANP, HK1, TTL, AMPD3, SUGCT, DCTPP1, NTPCR, PXDN, ALDH5A1, ABHD12, ABCC4, PIP5K1C, LALBA, NEU3, LDHD, MFNG, CNOT6L, CRYL1, CA14, CH25H, DHRS4, PLCG2, DMAC2L, RHOF, RBKS, MAN1A1, TYR, SULT1A4, SPTLC1, PDE1B, GALC, CYP2C9, HACD1, HAO1, OPLAH, KMO, BCO1, AKR7A2, CNP, GCAT, PMM1, ENO2, ARG1, PTGIS, OAT, GPX7, PCCA, MGAM, GPCPD1, PLA2G6, GUCY2F, GLRX, ENPP2, ATP5PD, SHMT1, PPIL3, SOAT2, FUT8, PGLS, ACLY, PAFAH1B1, EIF3M, GK, ELOVL7, ALDH3B2, PIK3CD, OTC, PAH, PRODH2, ADSS2, TDO2, CYP27B1, GAD2, ST3GAL1, IMPA2, B3GALT4, NME1, SI, GPAM, MTHFD2L, BCAT2, ALDH1L2, GADL1, ABHD2, NAPEPLD, GBA2, NDUFA3, NAXD, TST, HRAS, PIGQ, MAOB, ACSL3, CBR1, SAT1, HYI, DGKE, UPB1, ACOT2, SULT1E1, LYZ, LDHAL6B, UGT1A7, B3GALNT1, MTHFR, GNMT, GK2, MDH1, PECR, KYAT3, G6PD, NDUFV1, ADHFE1, CERS5, PHYH, STS, PLCE1, PTGS1, PNMT, COX7B, BBOX1, GPX1, SULT1C3, NEU4, B4GALNT4, DPM3, ATP5MG, RRM1, DBT, PRR29, COX5A, CHST13, PUDP, ACP6, ENPP3, GCNT2, PFKFB4, IDUA, NPL, ALDOA, HYKK, CSAD, PIK3C2B, PDE5A, RRM2, GCLC, HDC, PFKM, PIK3C2G, MAN1A2, PLCB1, ISYNA1, GFUS, DNM1, CYB5R3, MYSM1, DIO1, HK3, PIGP, IDH3G, TAMM41, DDAH2, MBOAT1, NAXE, EXT1, GLB1L2, ENTPD6, INPP4B, ST6GAL2, GLUD2, DDC, IPPK, EHHADH, C1QTNF3, PPIL4, PAOX, ENPP1, PGM1, GLCE, CYB5R5, PRORP, GUCY2C, AGPAT5, GRHPR, GDPD2, PNPT1, DPYS, ACAT2, PIP5KL1, DGUOK, CLP1, RAB36, ECI1, HYAL2, PPOX, UAP1, PIP4K2C, PPCS, NACAD, LIPA, GALNT15, EGLN1, RFNG, NANS, GALNT9, GPT, GALK1, GPAT2, SIAE, MCCC2, TECR, MCCC1, OAS2, PARP2, PLPPR2, HYAL1, MECR, UGT2A2, NADSYN1, PLPPR4, AMDHD2, ALOX12, PGM2L1, HDDC3, VKORC1L1, CYP24A1, PLA2G2D, PLCZ1, INPP5F, UGT2B4, TBXAS1, NOS1, ME2, NAT2, HSD17B4, CYP51A1, ACP5, H6PD, TPTE2, CHST7, TERT, UGT2B11, LRTOMT, AK2, ELOVL6, CTPS2, DECR1, NT5C3A, IMPDH1, PSAT1, COQ3, PANK1, NOS3, PHOSPHO2, GNS, AQP1, DUS2, PPIP5K2, CRAT, GMPR, GPX4, ITPKA, PGAM4, SMPD2, HSD17B10, PTGES3, GSTM5, PLCH1, ADCY5, PIR, MSRB2, PUS3, CMPK1, NDUFB8, GSTM3, JMJD7, GALNT17, SPACA5, PCBD2, PTGES, UGT1A1, GNPDA2, LIPE, DHRS11, BRCC3, ST3GAL2, ABHD5, QPCTL, RAB4B, CA4, QSOX2, NUDT1, CPS1, GLUL, ATP5MF, PLAAT3, GYS1, TK1, DHODH, HIBCH, GPHN, ACER2, DSEL, COX7C, NUDT5, PUS10, CELF6, IPMK, GYS2, DGKK, MAN2B2, ADH5, HYAL4, DUT, PGD, ALAD, GNPNAT1, HACD3, ETHE1, COX6A1, EGLN3, SRD5A1, ADI1, ACOX1, IMPA1, PDE4D, SGSH, MTPAP, PMM2, ACO1, GNPDA1, ST3GAL3, CA8, INPP1, ACOX2, LPCAT4, PARP11, INPP5B, G6PC3, ACAT1, ADCY2, LHFPL6, CARNMT1, GDPD1, ACSM5, HADH, SULT6B1, ACSL4, PSPH, GLYATL2, CTPS1, FUT2, PHOSPHO1, ENO1, PRODH, AGA, AGXT, PNKD, EIF5B, ALG2, COXFA4, CNOT6, FLAD1, ACO2, ACSL1, GUCY2D, FMO3, LYZL6, RPE, BCHE, PIPOX, SUCLA2, NAGK, ABCB1, ACAA1, ALDH3A1, GPX8, GYG1, NDUFB4, CHDH, HACD4, ETNK1, ALDH3A2, NME1-NME2, LDHA, DEGS1, DHCR24, GFPT2, NUDT12, ASL, NSDHL, ATP5F1D, DGLUCY, TAT, NUDT9, NDUFA10, ACAD10, LCAT, ALOX15B, CMAS, GSTA3, PON2, RFK, MDH2, TUT4, GALNT3, LHPP, PNP, ETNPPL, NT5C2, ALPG, PIP4P1, DCT, DEGS2, PLCG1, GSTM2, TPI1, AKR1C2, ACP2, GPI, SRP19, UGT1A10, PDE1C, LPIN1, B3GNT4, DPM1, ELOVL2, GGTLC1, RAB6B, SGMS2, GANC, GAD1, ENTPD4, PAPSS1, NDUFA12, UGT2B17, LTA4H, OXCT2, SMPD3, GLYCTK, PPIA, PRUNE1, GUCY1B1, RDH11, FAR1, PMVK, GMDS, ALDH1A2, DHFR2, LDHAL6A, SYNJ2, CRLS1, NMT1, PLA2G2A, ACSM3, NUDT2, PNPLA4, ACSM2A, SPTLC3, RAB3D, GALNS, NDUFV3, CLC, TKT, PFKFB1, PIP4K2A, PLPPR3, ACOD1, SPR, CYP11B2, PDE6G, FUT3, PLA2G4F, GPD1, ACYP1, GSTM1, PPIL1, AADAC, PLCH2, PPIC, GSTT1, DERA, PDE10A, PAPSS2, CYP4F11, PLA2G1B, ALG3, DDT, HPSE, ECI2, EPX, AOC1, LIPG, GCLM, DGKB, DHRS3, PIGL, GPX3, SULT2B1, UGT2B28, ITPKB, PDE3A, PDXK, HSD17B1, IDH3B, SPACA5B, POFUT3, PYGM, PKM, ASPDH, NAGLU, BDH2, FTH1, DUOX1, ADK, NDUFV2, B4GALT1, PPID, COQ5, MAN2B1, SULT1A3, SCCPDH, ASPH, CES1, AMY1C, IP6K2, ASPA, AICDA, ADCY7, ELOVL3, FUCA2, ALKBH3, AGPAT3, AMPD1, PDE8B, TKTL1, RAD9A, OPA1, ACER1, KITLG, B4GALNT3, LCLAT1, ETNK2, IDH2, PAFAH1B2, EXTL1, LGALS16, GDA, NT5C1B, AHCY, PDE2A, FMO5, PNLIP, SPHK2, ACSS3, UQCRFS1, OCRL, BHMT, FMO1, AGL, NME7, TYMS, NDUFS5, CHAT, ST3GAL5, HEXD, NDUFA5, GAPDH, ATP5PO, PPIAL4E, CPT1B, ECHS1, DGAT1, CES3, RAB5A, DTYMK, PARP15, NUDT10, GALNT1, PIP4P2, PARP12, ALG12, CES2, AK8, ABCB5, SGMS1, CDS2, AHCYL2, MAN1C1, B3GNT2, PLA2G4E, FECH, GLYAT, PRDX5, NDUFA9, MSRB1, UGT2A3, FUT1, HSD17B11, GALNT7, URAD, AMIGO3, G6PC1, PHYKPL, AKR1E2, PAFAH2, CPT1A, PCYOX1, BAAT, SEPHS2, HADHB, DNM1L, NIF3L1, MAN1B1, SRD5A2, NMNAT1, BDH1, PPIAL4G, CD38, GNPAT, HEXA, NUDT18, TPH2, PIN1, TH, UGT1A4, PRDX3, ISCA1, DHCR7, NDUFS7, CHST12, AOC3, INPP5D, FUT6, NDUFS2, VNN2, BPNT2, PPIH, FAAH2, UGT2B15, B4GALT3, TIPARP, HAAO, AHCYL1, ABHD3, NMRK1, XDH, ST3GAL4, PDE7A, PRDX2, MOGAT2, PDE4B, GSTK1, TREH, GSTM4, AK3, DPAGT1, TPMT, GLS, PIGC, UMPS, CYB5R4

Column: oncotarget-10-3894.nxml--Gene_Symbol
Caption: their publication frequencies in breast tumor biology (see Methods, Supplementary Table 7). The resulting **Table 2**  Prioritization of metabolic candidate genes using omics and text miningp-valueSOD2NUDT12FAR1IDSPDE7AFAHD1BLVRAITPK1SORDHACD3B4GALT5CDS2ENO1NME5PPIP5K2PDSS1AGO2ENPP1UGP2COX6CGSTA1CSADGAMTCA12GLUD1LIPGSPRME1FBP1ABATPLCH1PIGHPDXKASAH1MAN2B2AHCYL1COX4I1SEPHS1
Genes (38): PDSS1, GLUD1, PDE7A, LIPG, PLCH1, PPIP5K2, GAMT, GSTA1, AGO2, BLVRA, COX6C, COX4I1, CA12, NME5, HACD3, ITPK1, ENPP1, ASAH1, ABAT, SORD, FAR1, SOD2, UGP2, ENO1, IDS, B4GALT5, PDXK, AHCYL1, SEPHS1, NUDT12, FAHD1, SPR, ME1, MAN2B2, FBP1, PIGH, CDS2, CSAD
